Paper: PMC4664859
Gene lists read by software from the paper's tables and supplementary files (Rummagene). Names were converted to human gene symbols, whatever the organism studied; row order is not kept.

Column: srep17282-s2.txt--Name
Caption: Supplementary Table 1
Genes (52): ADM, AGRP, CASP3, CCL19, CCL2, CCL20, CCL24, CCL4, CD40, CD69, CSTB, CX3CL1, CXCL1, CXCL10, CXCL11, CXCL13, CXCL16, CXCL5, CXCL6, CXCL9, EGF, EGFR, ESM1, FABP4, FAS, GDF15, IL12B, IL18, IL27, IL6R, KITLG, KLK6, MMP10, MMP12, MMP7, PECAM1, PLAUR, PRSS8, REN, RETN, RNASE3, SELE, SPON1, SRC, TEK, TF, TGFB1, TNFRSF11B, TNFRSF1A, TNFSF10, TNFSF13B, VEGFD

Column: srep17282-s2.txt--OlinkShortName
Caption: Supplementary Table 1
Genes (53): ADM, AGRP, BSG, CASP3, CCL19, CCL2, CCL20, CCL24, CCL4, CD40, CD69, CSTB, CX3CL1, CXCL1, CXCL10, CXCL11, CXCL13, CXCL16, CXCL5, CXCL6, CXCL9, EGF, EGFR, ESM1, FABP4, FAS, GDF15, IL18, IL27, IL2RA, IL6R, KITLG, KLK6, MMP10, MMP12, MMP7, PECAM1, PIGF, PLAUR, PRSS8, REN, RETN, RNASE3, SELE, SPON1, SRC, TEK, TF, TNFRSF11B, TNFRSF1A, TNFSF10, TNFSF13B, VEGFD

Column: srep17282-s2.txt--HGNC
Caption: Supplementary Table 1
Genes (75): ADM, AGER, AGRP, BSG, CASP3, CCL19, CCL2, CCL20, CCL24, CCL4, CD40, CD69, CSTB, CX3CL1, CXCL1, CXCL10, CXCL11, CXCL13, CXCL16, CXCL5, CXCL6, CXCL8, CXCL9, DKK1, EGF, EGFR, EPCAM, ERBB2, ERBB3, ERBB4, ESM1, F2R, F3, FABP4, FAS, FGF23, FLT3LG, GDF15, GH1, HBEGF, IL16, IL18, IL27, IL2RA, IL33R, IL6R, KDR, KITLG, KLK6, LGALS3, MDK, MET, MMP10, MMP12, MMP7, OLR1, PECAM1, PGF, PLAT, PLAUR, PRSS8, RETN, RNASE3, SELE, SPON1, SRC, TEK, TGFB1, THBD, TNFRSF11B, TNFRSF1A, TNFSF10, TNFSF13B, VEGFA, VEGFD
